Paper: PMC8285416
Gene lists read by software from the paper's tables and supplementary files (Rummagene). Names were converted to human gene symbols, whatever the organism studied; row order is not kept.

Column: 41698_2021_203_MOESM3_ESM.xlsx-All_data-gene
Caption: Supplementary Data
Genes (719): ABCB1 ABL1 ABL2 ACACA ACAD8 ACO1 ACSL3 ACSL6 ACTA2 ACTB ACTG1 ACTG2 ACVR1B ACVR2A ADAM10 ADCY1 AFF4 AHR AKAP9 AKT1 AKT2 ALK ANAPC15 ANGPTL7 ANK3 ANKS1B APAF1 APC AQR AR ARAF ARAP3 ARFGAP3 ARFGEF2 ARG1 ARHGAP26 ARHGAP29 ARHGAP35 ARHGEF12 ARHGEF2 ARHGEF6 ARID1A ARID1B ARID2 ARID4B ARID5B ARNT ARSG ASH1L ASPM ASPSCR1 ASXL1 ATF1 ATIC ATM ATP6AP2 ATR ATRX AXIN1 AXIN2 B2M B3GALT2 BAP1 BARD1 BAX BAZ2B BCL11A BCL11B BCL2 BCL3 BCL6 BCL7A BCL9 BCLAF1 BCOR BCR BIRC3 BIVM BIVM-ERCC5 BLM BMAL1 BMPR1A BMPR2 BORA BPTF BRAF BRCA1 BRCA2 BRD3 BRD3OS BRD4 BRIP1 BRWD1 BTBD18 BTK BUB1B BUB1B-PAK6 C12orf43 C17orf78 CAD CANT1 CARD11 CARM1 CASKIN1 CASP1 CASP10 CASP8 CAT CBFB CBL CBLB CBLC CCAR1 CCND1 CCND2 CCND3 CCT5 CD274 CD79A CD79B CDC27 CDC73 CDH1 CDK12 CDK4 CDK6 CDKN1A CDKN1B CDKN2A CDKN2B CDKN2C CDX2 CEP290 CEP95 CERCAM CFAP126 CFAP61 CHCHD7 CHD2 CHD3 CHD4 CHD6 CHD8 CHD9 CHEK2 CHIC2 CHURC1 CHURC1-FNTB CIC CIITA CLASP2 CLCC1 CLOCK CLSPN CLSTN1 CLTC CLTCL1 CMC4 CNBP CNOT1 CNOT3 COL1A1 COPS2 COX6C CRBN CREB3L1 CREB3L2 CREBBP CRNKL1 CRTC3 CSDE1 CSF1R CSF3R CSNK1G3 CSNK2A1 CTCF CTNNB1 CTNND1 CTTN CUL1 CUL2 CUL3 CUL4A CXCR3 CXorf49 CXorf49B CYLD DAXX DCC DCP2 DDB2 DDR2 DDX3X DDX5 DEPDC1B DERL3 DHFR DHX15 DHX35 DHX9 DICER1 DIPK1A DIS3 DLC1 DLG1 DNAJB4 DNASE1L1 DNM2 DNMT3A DYNC2I2 ECT2L EEF1A1 EEF1B2 EGFR EIF1AX EIF2AK3 EIF4A2 EIF4G1 EIF4G3 ELF1 ELF3 ELF4 ENDOV EP300 EPHA1 EPHA2 EPHB2 ERBB2 ERBB3 ERBB4 ERCC2 ERCC3 ERCC4 ERCC5 ESR1 ETFRF1 ETV5 ETV6 EVI2A EVI2B EWSR1 EXT1 EXT2 EZH2 F8 F8A1 F8A2 F8A3 FAF1 FAM20A FANCA FANCC FANCD2 FANCD2OS FANCE FANCF FANCG FAS FAT1 FAT2 FBXO11 FBXW7 FCRL4 FGFR1 FGFR2 FGFR3 FGFR4 FH FIP1L1 FKBP5 FLCN FLT3 FMR1 FN1 FNBP1 FNTB FOXA1 FOXA2 FOXL2 FOXO1 FOXP1 FRG1 FUBP1 FUS FXR1 G3BP2 GARIN6 GATA1 GATA2 GATA3 GCNA GJB1 GJB2 GLE1 GNA11 GNA13 GNAI1 GNAQ GNAS GNG2 GOLGA5 GP1BB GPC3 GPS2 GPSM2 GPX2 H2AB1 H2AB2 H2AB3 H3-3A H3C2 HCFC1 HDAC2 HDAC3 HDAC9 HGF HLF HNF1A HNRNPA2B1 HOOK3 HS3ST5 HSP90AA1 HSP90AB1 HSPA8 IDH1 IDH2 IGF2R IGFBP7 IL18BP IL6ST IL7R ING1 ING2 INPP4A INPP4B INPPL1 INSRR IREB2 IRF1 IRF2 IRS2 ITGA9 ITGB1BP2 ITSN1 JAK3 JUN KANSL1 KAT6B KCNMB3 KDM5C KDM6A KDR KEAP1 KIAA1549 KIF5B KIT KLC3 KLF4 KLF6 KLLN KRAS LAMTOR1 LCP1 LDHA LENG1 LIFR LIMA1 LMO1 LMO2 LOC101059915 LOC102724594 LPAR6 LPP LRP1B LRP6 LRPPRC LRTOMT LZTS1 MACF1 MAD1L1 MAGI2 MAP2K1 MAP2K2 MAP2K4 MAP3K1 MAP3K4 MAP4K1 MAP4K3 MAX MBD5 MCC MCM3 MCM8 MDM2 MDM4 MECOM MED12 MED17 MED23 MEF2C MEN1 MET MFNG MFSD11 MGA MGMT MIEN1 MITF MKRN2 MLH1 MLH3 MLLT11 MMP2 MNX1 MPL MRTFA MSH2 MSH3 MSH6 MSR1 MTCP1 MTOR MUC1 MUC20 MUTYH MYB MYC MYCN MYD88 MYH10 MYH11 MYH14 MYH9 MZT1 NAB2 NAP1L1 NBN NCK1 NCKAP1 NCOA2 NCOR1 NCOR2 NDE1 NDRG1 NEDD4L NF1 NF2 NFATC4 NFE2L2 NFIB NONO NR2F2 NR4A2 NRAS NSD1 NSD2 NSD3 NTN4 NTRK1 NTRK2 NUMA1 NUP107 NUP214 NUP93 ODF2 OGT OMG OPCML ORC4 ORMDL1 PAK6 PALB2 PAX5 PBRM1 PCBP1 PCID2 PCSK6 PDCD1LG2 PDGFRA PDGFRL PER1 PGR PHF6 PHOX2A PHOX2B PIBF1 PIK3C2B PIK3CA PIK3CB PIK3CD PIK3R1 PIK3R2 PIK3R3 PKD1 PLAG1 PLCG1 PLXNA1 PLXNB2 PMS1 PMS2 POGLUT2 POLR2B POU5F1B PPARG PPM1D PPP2R1A PPP2R5A PPP2R5C PPP6C PRCC PRDM1 PRF1 PRKAR1A PRPF31 PRPF8 PRRX1 PSIP1 PSMD11 PSME3 PTCH1 PTEN PTGS1 PTPN11 PTPN12 PTPRC PTPRF PTPRJ PTPRU PURG QTGAL RAB15 RAC1 RAD21 RAD23B RAD51C RAF1 RALGDS RASA1 RASA2 RB1 RBBP7 RBBP8 RBM10 RBM5 RBX1 RECQL4 REL REPS1 RET RFC4 RHBDD3 RHEB RHOA RLIG1 RNF213 RNF43 RNF6 ROS1 RPGR RPL10 RPL22 RPL5 RPL6 RPN1 RRAS2 RTN4 RTP2 RUNDC3B RUNX3 SBDS SCAI SDHA SDHAF2 SDHB SDHC SDHD SEC24D SEC31A SELENOH SEMA3F SEPTIN5 SEPTIN9 SET SETBP1 SETD2 SETD6 SETDB1 SF3A3 SF3B1 SFPQ SGSM3 SH2D2A SIN3A SLC16A6 SLC27A4 SLC67A1 SMAD2 SMAD3 SMAD4 SMARCA1 SMARCA4 SMARCB1 SMC1A SMO SNAPC5 SOCS1 SOS1 SOS2 SOX17 SOX2 SOX9 SPOP SPRR3 SPTAN1 SRC SRGAP1 SRGAP3 SRSF2 SS18L1 STAG1 STAG2 STARD13 STAT6 STIP1 STK11 SUFU SUPT4H1 SUZ12 SYK SYN1 SYNE1 TAF1 TAL2 TAOK2 TAS2R41 TAS2R60 TBCD TBL1XR1 TBX3 TCEA1 TCF12 TCF4 TCF7L2 TENT5C TERT TESK2 TET2 TFDP1 TFDP2 TFE3 TFEB TFPT TFRC TGFBR2 THAP9 THRAP3 TIMM29 TIMP1 TJP1 TJP2 TMEM127 TMX2 TNFAIP3 TNFRSF14 TOE1 TOM1 TOP1 TP53 TP53BP1 TPM3 TRAF3 TRAF5 TRAF7 TRERF1 TRIM24 TRIO TRIP10 TSC1 TSC2 TSHR TSPAN1 TSPAN31 TSPOAP1 TSSK1B U2AF1 UPF3B URM1 USP6 VHL VPS9D1 WAS WIPF1 WIPI1 WNT5A WRAP53 WRN WT1 WWOX XPA XPC XPO1 XRN1 YBX1 YIPF2 ZFHX3 ZFP36L1 ZFP36L2 ZMYM2 ZMYM3 ZNF232 ZNF276 ZNF292 ZNF331 ZNF521 ZNF750 ZNF814 ZNRF3 ZRSR2 ZYX
